Paper: PMC5548364
Source: Rummagene, which extracts columns of genes from supplementary tables. Genes are given as human symbols even where the study used another organism, and not in the table's order.

Column: main.nxml--Gene_symbol
Caption: out real-time PCR using the QuantStudio3 qPCR machine (Thermo-Fisher). Primer sequences are described in **Table 1**  Primer sequences used in this studyACTBCDKN1ASFNPUMANOXABCL2BCL2L1
Genes (7): ACTB BBC3 BCL2 BCL2L1 CDKN1A PMAIP1 SFN
